Paper: PMC5972197
Source: Rummagene, which extracts columns of genes from supplementary tables. Genes are given as human symbols even where the study used another organism, and not in the table's order.

Column: fmicb-09-00985.nxml--Target_Information
Caption: Transcription levels of Tax and HBZ were measured as previously described (Saito et al., **2**)  List of 42 antiretroviral genes measured in CD4+ T cellsAPOBEC3A-HBST2/theterinSLFN11TRIM5α, TRIM11, TRIM21, TRIM22, TRIM26, TRIM28, TRIM32CPSF6SAMHD1PMLRNF114Trex1RPRD2CHFRISG15EIF2AK2/PKRCTR9/PAF1/RTF1IFITM family (3 members)RSAD2 (viperin)MOV10HERC5MX2CDKN1ABRD4RNASELCH25HLGALS3BPCNPIFI16
Genes (18): BRD4 CDKN1A CH25H CHFR CNP CPSF6 HERC5 IFI16 ISG15 LGALS3BP MOV10 MX2 PML RNASEL RNF114 RPRD2 SAMHD1 SLFN11
